Gene lists read by software from the paper's tables and supplementary files (Rummagene). Names were converted to human gene symbols, whatever the organism studied; row order is not kept.

Genes (7): CLDN11 LSS MAPK8 RUNX2 SERPINF1 SOX9 TBP
Column: biomolecules-14-01237.nxml-Table_3-Gene

Paper: PMC11506500
